Paper: PMC8298241
Source: Rummagene, which extracts columns of genes from supplementary tables. Genes are given as human symbols even where the study used another organism, and not in the table's order.

Column: 210_2021_Article_2100.nxml--Gene
Caption: Table **3**  Relative risk for the rapid progression of CAC with either the DM GRS/the individual SNPs alone as risk factors or the interaction between HMGRI intake and the DM GRS/SNPs as risk factorsFAF1NOTCH2PROX1TMEM18GCKRTHADABCL11ABCL2L11TMEM163RBMS1GRB14IRS1PPARGUBE2E2PSMD6ADAMTS9ADCY5IGF2BP2ST64GAL1LPPWFS1CISD2TMEM155TMEM154ACSL1ARL15ANKRD55ZBED3PHF15SSR1/RREB1CDKAL1POU5F1/TCF19HLA-DRB5HLA-DQA1ZFAND3IL20RASLC22A3DGKBJAZF1GCKGCC1KLF14BRAFMNX1KCNU1ANK1TP53INP1SLC30A8GLIS3PTPRDCDKN2A/BTLE4TLE1ABOCDC123VPS26AZMIZ1HHEX/IDETCF7L2GRK5PLEKHA1DUSP8KCNQ1KCNJ11HSD17B12MAP3K11ARAP1 (CENTD2)MTNR1BCCND2KLHDC5HMGA2TSPAN8HNF1BMPHOSPH9CCDC92RNF6KLSPRY2MIR17HGNRXN3RASGRP1C2CD4AHMG20AZFAND6AP3S2PRC1ITFG3FTOBCAR1CMIPSRRZZEF1GLP2RGIPMC4RCILP2PEPDGIPRHNF4A
Genes (92): ABO ACSL1 ADAMTS9 ADCY5 ANK1 ANKRD55 AP3S2 ARL15 BCAR1 BCL11A BCL2L11 BRAF C2CD4A CCDC92 CCND2 CDC123 CDKAL1 CILP2 CISD2 CMIP DGKB DUSP8 FAF1 FAM234A FTO GCC1 GCK GCKR GIP GIPR GLIS3 GLP2R GRB14 GRK5 HLA-DQA1 HLA-DRB5 HMG20A HMGA2 HNF1B HNF4A HSD17B12 IGF2BP2 IL20RA IRS1 JADE2 JAZF1 KCNJ11 KCNQ1 KCNU1 KL KLF14 KLHL42 LPP MAP3K11 MC4R MNX1 MPHOSPH9 MTNR1B NOTCH2 NRXN3 PEPD PLEKHA1 PPARG PRC1 PROX1 PSMD6 PTPRD RASGRP1 RBMS1 RNF6 SLC22A3 SLC30A8 SMIM43 SPRY2 SRR TCF7L2 THADA TLE1 TLE4 TMEM154 TMEM163 TMEM18 TP53INP1 TSPAN8 UBE2E2 VPS26A WFS1 ZBED3 ZFAND3 ZFAND6 ZMIZ1 ZZEF1
